Gene lists read by software from the paper's tables and supplementary files (Rummagene). Names were converted to human gene symbols, whatever the organism studied; row order is not kept.

Genes (8): ALS2, GJC2, MAN2B1, POMT2, SPG11, SURF1, VLDLR, VPS13B
Column: v1.xml-Table_3-Gene

Paper: PMC4442637
